Paper: PMC11217548
Gene lists read by software from the paper's tables and supplementary files (Rummagene). Names were converted to human gene symbols, whatever the organism studied; row order is not kept.

Column: fphar-15-1368950.nxml-TABLE_2-Protein
Genes (16): CYP2D6 FAS NQO1 LDLR PIK3CA THRB LY96 LEP HCAR2 MTHFR RFK INS MTR CYP3A4 FOXO3 GLA
